Paper: PMC11912309
Source: Rummagene, which extracts columns of genes from supplementary tables. Genes are given as human symbols even where the study used another organism, and not in the table's order.

Column: es4c08657_si_001.pdf-0-S10
Genes (8): FAU RPS15 RPS17 RPS19 RPS21 RPS23 RPS24 RPS26
